Source: Rummagene, which extracts columns of genes from supplementary tables. Genes are given as human symbols even where the study used another organism, and not in the table's order.

Genes (8): NCKIPSD, WDR6, GPX1, CCDC71, PTPA, PTK2, AMT, VCAN
Column: 41380_2022_1443_MOESM2_ESM.xlsx-Table_8A-Unnamed_5; 41380_2022_1443_MOESM2_ESM.xlsx-Table_8B-Unnamed_5
Caption: After merging genetic and cerebellar volume data, we conducted two separated GWASs using PLINK (v**1**)  Supplemental Tables

Genes (11): WASHC3, NCKIPSD, REEP5, AMT, PTK2, PTPA, AP3B2, VCAN, GPX1, WDR6, CCDC71
Column: 41380_2022_1443_MOESM2_ESM.xlsx-Table_8C-Unnamed_5
Caption: After merging genetic and cerebellar volume data, we conducted two separated GWASs using PLINK (v**1**)  Supplemental Tables

Genes (6): HFE, MYCL, SLC39A8, PTPA, PAPPA, EIF2AK3
Column: 41380_2022_1443_MOESM2_ESM.xlsx-Table_12-Unnamed_1
Caption: After merging genetic and cerebellar volume data, we conducted two separated GWASs using PLINK (v**1**)  Supplemental Tables

Paper: PMC9126806
